Paper: PMC6901827
Source: Rummagene, which extracts columns of genes from supplementary tables. Genes are given as human symbols even where the study used another organism, and not in the table's order.

Column: fncel-13-00527.nxml--Primer
Caption: the PCR machine (Bio-Rad CFX96). The primers used in this study are listed in **Table 1**  Primers used in this studyOCT4NANOGCHX10PAX6HES1HES5GSCRALBPVIMENTINGFAPCRXRECOVERIN
Genes (9): CRX, GFAP, HES1, HES5, NANOG, PAX6, POU5F1, RLBP1, VSX2
